Paper: PMC10835983
Gene lists read by software from the paper's tables and supplementary files (Rummagene). Names were converted to human gene symbols, whatever the organism studied; row order is not kept.

Column: 10020_2024_Article_781.nxml-Table_1-Gene
Genes (5): CCL2, GAPDH, IL10, IL6, TNF
